Paper: PMC5742807
Gene lists read by software from the paper's tables and supplementary files (Rummagene). Names were converted to human gene symbols, whatever the organism studied; row order is not kept.

Column: jcm-06-00118.nxml--Protein
Caption: To date, nine genes have been definitively implicated in HCM [47,53,54,55,56,57] (**Table 2**)  Pathogenic mutations of HCMMYBPC3MYH7TNNT2TNNI3MYL2MYL3TPM1ACTC1CSRP3
Genes (9): ACTC1 CSRP3 MYBPC3 MYH7 MYL2 MYL3 TNNI3 TNNT2 TPM1
